Paper: PMC11497658
Gene lists read by software from the paper's tables and supplementary files (Rummagene). Names were converted to human gene symbols, whatever the organism studied; row order is not kept.

Column: JEV2-13-e70003-s002.docx-0-Antibody
Genes (6): CD63, CD81, GAPDH, HSPA1A, PDCD6IP, TSG101
